Paper: PMC11004287
Source: Rummagene, which extracts columns of genes from supplementary tables. Genes are given as human symbols even where the study used another organism, and not in the table's order.

Column: Table_1.docx-1-Gene
Genes (7): EPSTI1 GAPDH IFIT3 OASL OAS1 EIF2AK2 IFI44

Column: Table_3.xlsx-Sheet1-Supplementary_Table_3_22_differentially_expressed_genes_DEGs; Table_3.xlsx-Sheet1-Unnamed_5; Table_3.xlsx-Sheet1-Unnamed_10
Genes (22): EPSTI1 TYMS IFIT3 RPS21 IFI44 CDC20 PTPRCAP RSAD2 ISG15 OASL MMP9 GZMM IFI27 TXNDC5 TNFRSF17 CKS2 EIF2AK2 OAS1 CD52 IFI44L RPLP0 SEC11C

Column: Table_4.xlsx-Sheet1-The_six_distinct_types_of_molecules_complex_interrelationships_table_Supplementary_Table_4
Genes (10): OASL EPSTI1 IFI44L IFIT3 IFI27 RSAD2 IFI44 OAS1 ISG15 EIF2AK2

Column: Table_4.xlsx-Sheet1-Unnamed_2
Genes (6): TF IRF1 EGR1 CREB1 CEBPB EP300

Column: Table_4.xlsx-Sheet1-Unnamed_5
Genes (5): IGF2BP2 HNRNPA2B1 RBM39 ELAVL1 U2AF1
